Gene lists read by software from the paper's tables and supplementary files (Rummagene). Names were converted to human gene symbols, whatever the organism studied; row order is not kept.

Genes (9): BMP7 CEBPA GAPDH IL10 IL6 NT5E POU5F1 PPARG TCEAL1
Column: ijmm-44-06-2234.nxml--Gene_symbol
Caption: was used along with the PCR primers (Bioneer Corporation) using the conditions listed in **Table I**  Primer sequencesMT1MT2CD73CD105Oct-4Sox2NanogGAPDHp21Dlx5Runx2BMP7Sox9PPARGCEBPAIL-6IL-10

Paper: PMC6844604
